Source: Rummagene, which extracts columns of genes from supplementary tables. Genes are given as human symbols even where the study used another organism, and not in the table's order.

Genes (9): GZMM, KLRB1, GAPDH, HLA-B, GZMA, GZMB, HLA-DPA1, HLA-DPB1, NCR3
Column: JCMM-26-1071-s002.xlsx-Table_S2-Table_S2_Primers_sequence_used_for_qPCR
Caption: 29 healthy controls were enrolled. Detailed characteristics of the participants were summarized in Table **S1**  Table S1‐S8  Click here for additional data file

Genes (328): ALOX12, SLAMF1, TBC1D4, COL19A1, RGCC, KLRK1, FCRL2, PCLAF, KLRC2, PCDH9, MS4A4A, LAG3, POU2AF1, AQP3, ICAM4, CD27, GZMK, IL18R1, VPREB3, MAF, TGFBR3, KLF5, CD160, AKAP12, ATP1B1, GZMB, FHIT, SMIM24, APBA2, LILRA4, ARK2C, CDC6, CMTM5, PATL2, HLA-DOA, CRIP3, MGST1, ENHO, CLEC1B, HBA2, C1orf21, BMP6, FCGR2B, SYT17, ASGR2, CARS1, TRPM6, CMC1, MCM10, SCT, CREB5, TCF7, CLDN5, ZMAT4, TRAT1, SLC25A37, IL2RB, EOMES, GZMH, CPA3, S100A12, PLD4, BATF3, CYTL1, CXCR3, NELL2, S100A8, OXNAD1, GATA3, ALCAM, HCAR3, CASP5, TOP2A, FLT3, TRABD2A, NPR3, TRADD, PIK3IP1, C1QA, TMEM40, FMNL2, HBM, LEF1, RHOBTB3, SPIB, RETREG1, MAL, CAPN12, TTC38, TMEM158, MYCN, CD72, CXCR6, ISG20, XCL1, CA8, TNFRSF13B, BIRC3, PROC, DUSP2, EPHX2, CDC14A, HES4, LRRN3, CD5, UBB, ITGA6, MYOM2, DPP4, SPON2, KIRREL3, PROM1, FOXP3, DTL, CD14, LYZ, CD38, CRIP2, FCRL6, GTSE1, ABCB1, SYNGR1, RASD1, GP1BB, SHD, GATA2, PRSS23, TNFRSF18, TCL1A, CD24, KLRB1, PASK, HPGD, CEACAM3, COL9A2, PRKCA, CLC, HLA-DOB, BIRC5, RCAN3, VCAN, PPBP, VMO1, IL6ST, RBP7, JCHAIN, RORC, SLC12A3, STAM, CCL4L2, GPR183, PBXIP1, SH2D1B, CD34, ZBTB16, FCGR3A, RAMP1, CRTAM, KLRD1, KLRC3, MS4A2, KIR2DL4, CCR7, PTMS, LTK, IGFBP4, HBA1, CD79A, TNFRSF21, TNFRSF4, ADGRG1, TSHZ2, CYP27A1, CD22, NPTX2, SNCA, CPNE5, AKR1C3, PRSS2, SPC25, FCGR1A, ALAS2, LRRC26, HBB, SLC4A10, TCN1, NUCB2, FGFBP2, CCR3, CSF3R, MKI67, PAX5, CCL5, KIF5C, CKB, NLRP7, CCR6, CD8A, TTN, NDRG2, PLVAP, KLRC1, KLRG1, ARMH1, CDKN1C, CHST2, GP9, CST7, TROAP, NCR1, CEP55, LAIR2, FCER1A, CYP1B1, SLC45A3, AVP, CD1C, PHACTR2, ASPM, XCL2, CCNB2, GSN, HRH4, NRG1, NKG7, TIGIT, IKZF2, EPHA2, CD1E, SLC25A39, GPR171, MS4A7, IL32, CACNA2D3, CACNG8, ALDH1A1, COBLL1, UPK3A, GCSAML, CD28, ITGB3, NCAM1, AREG, CD200, CRHBP, SPTSSB, TYMS, CLEC4C, ERG, TUBB1, GPAT3, BLK, LTB, ITGB8, P3H2, SSPN, PF4, NR4A1, CISH, TSPAN13, ID3, CLIC3, SNX22, NCR3, RTKN2, TREML1, TK1, QPCT, BACE2, CDC20, FOLR3, LDHB, LYPD2, SCHIP1, CD163, GNLY, ACTN1, ANK3, KIFC1, TNFRSF25, TTLL7, LDLRAP1, INPP4B, TIMP3, GFOD1, CTTN, CD8B, BANK1, GAS6, PDE3B, HDC, S100A9, KLRF1, NEURL1, CLEC10A, EPHB1, CLEC4E, ASIP, NIBAN3, CLIC2, C3orf80, IGFBP7, FCER2, CHRDL1, IL18RAP, MS4A3, PDZK1IP1, FCRL1, IL2RA, CKAP2L, IL7R, L1TD1, CSF2RB, AQP10, DLGAP5, NCOR2, DTHD1, HMGA2, CAMK4, PDGFA, CYYR1, SYTL2, S1PR5, ARID5B, TLR10, CD40LG, KCNK10, UBE2C
Column: JCMM-26-1071-s002.xlsx-Table_S4-Unnamed_1
Caption: 29 healthy controls were enrolled. Detailed characteristics of the participants were summarized in Table **S1**  Table S1‐S8  Click here for additional data file

Genes (40): CD99, GZMK, ARPC2, CD44, PRF1, IGFBP4, RPL13, XCL1, GZMB, IL7R, CCL4, S100A6, CCR7, RPS18, SPON2, SPTSSB, CX3CR1, NKG7, B2M, FGFBP2, RPS2, CLIC3, MYL12A, GPR183, COTL1, CAPG, TCF7, EFHD2, EEF1A1, TNFRSF18, TPT1, RPL10A, CD247, SELL, CYBA, FUT7, FCGR3A, CST7, GZMH, S100A4
Column: JCMM-26-1071-s002.xlsx-Table_S6-Unnamed_1
Caption: 29 healthy controls were enrolled. Detailed characteristics of the participants were summarized in Table **S1**  Table S1‐S8  Click here for additional data file

Genes (162): AHNAK, MYBL1, FHL3, ODF2L, ZFPM1, PSMG1, KRAS, MYOM2, SNX18, CHI3L2, KLRC3, SH2D2A, XAF1, TSPAN3, CNN2, IL7R, SYNGR1, NBPF19, CEMIP2, AK5, MAF, EOMES, ST3GAL1, EVA1B, ANKRD36B, CD3E, GZMA, TMEM14C, HDGFL3, NCOR2, CCL5, PTGDS, ARHGEF3, PLCG2, JUNB, KLRB1, FUT8, OCIAD2, SLC15A4, TCF7, ITGAX, DEMA1, CD52, HLA-F, ZNF296, HSPB1, IL10RA, DTHD1, TAP2, ERN1, HP1BP3, CEBPB, LAIR2, HLA-DPB1, NDUFV3, S100B, LYAR, H1-3, SERPINB1, GZMK, LGALS3, BTN3A2, VMA21, TMEM18, HOXB4, RPE, HLA-DRB5, PILRB, LIME1, HLA-DRA, CXCR3, CD74, NME4, CCZ1B, HLA-DPA1, SLC25A24, PARP14, SELL, IRF9, HLA-DQB1, C16orf54, S1PR4, BBC3, AKR1C3, THEMIS2, ERAP2, MDFIC, ZFP36L2, GLRX, LGALS1, ALOX5AP, PCSK5, REST, MCUB, NCAM1, TYMP, GBP4, IL18R1, ZFP36, PDZD8, COTL1, DDIT4, ITGB1, GZMB, TC2N, CDC25B, GNG2, RAMP1, RNF19A, METRNL, PLXDC1, NUP210, STAT1, FAM162A, AOAH, BIN1, HLA-DRB1, NLRC5, SINHCAF, HLA-B, GOLGA7, RPS26, GPR155, PPP1R10, HVCN1, S100A4, ERGIC1, GZMM, PTPN6, S1PR1, LY6E, NUB1, LOC102724023, GBP1, XCL1, CYRIA, JAK2, TIMP1, SPTSSB, RPL22L1, GPR183, CD99, HERPUD2, CD8A, IFNGR1, TNFRSF18, KLRC1, XRRA1, PDE4D, GLIPR2, CRIP1, CCL3L1, RNF166, TECR, UNC93B1, SEC11C, CAPG, ANXA5, S100PBP, CMC1, NCR3, SYTL3
Column: JCMM-26-1071-s002.xlsx-Table_S8-Unnamed_1
Caption: 29 healthy controls were enrolled. Detailed characteristics of the participants were summarized in Table **S1**  Table S1‐S8  Click here for additional data file

Paper: PMC8831943
